Source: Rummagene, which extracts columns of genes from supplementary tables. Genes are given as human symbols even where the study used another organism, and not in the table's order.

Genes (118): ACTA2 ACTG2 ADAM12 ADAM19 AHR AXL B2M BTLA CCN2 CD160 CD2 CD226 CD244 CD27 CD274 CD28 CD40 CD40LG CD58 CD70 CD8A CDH1 CDH5 CLDN3 CLDN4 CLDN7 CNN1 COL4A1 CTLA4 CTPS1 CXCL10 CXCL9 DDX4 FAP FOXF1 FSTL3 GATA6 GPR146 GZMA GZMB HAVCR2 HLA-A HLA-B HLA-C HLA-DMA HLA-DMB HLA-DOA HLA-DOB HLA-DPA1 HLA-DPB1 HLA-DQA1 HLA-DQA2 HLA-DQB1 HLA-DQB2 HLA-DRA HLA-DRB1 HLA-DRB5 HLA-E HLA-F HSPB1 ICOS ICOSLG IFIT1 IFIT2 IFIT3 IFNG IGFBP3 IRF7 ISG20 LAG3 LAIR1 LGALS9 LOXL2 MX1 MX2 NECTIN3 PDCD1 PDCD1LG2 PRF1 PXDC1 RFLNB ROR2 RSAD2 SELP SEMA7A SH3PXD2A SLAMF1 SOX17 SOX18 SOX9 TAGLN TAP1 TAP2 TBX21 TEK TGFBI TIGIT TNFRSF18 TNFRSF25 TNFRSF4 TNFRSF8 TNFRSF9 TNFSF10 TNFSF14 TNFSF15 TNFSF18 TNFSF4 TNFSF8 TNFSF9 TNS1 TPM1 TWIST1 TWIST2 VIM VSIR WNT5A ZEB1 ZEB2
Column: Table_1.xlsx-S3-Unnamed_1
Caption: Cruz (UCSC) Xena browser (https://xenabrowser.net). All baseline information of HNSCC datasets is summarized in **Supplementary Table S1**  Click here for additional data file

Genes (653): ABAT ABCA1 ABCB1 ABCD1 ABTB1 ACADM ACP5 ACTG1 ACTR3 ADA2 ADAM28 ADAM8 ADAMTS12 ADAMTS3 ADGRE1 ADGRE3 ADRM1 AHCYL1 AHCYL2 AHSA1 AIF1 AIM2 AKNA AKR7A3 AKT3 ALCAM ALDH1A2 ALDH3A2 ALDH9A1 ALOX15 AMPD2 AMT ANK1 ANKRD22 ANXA5 APOBEC3A AQP9 ARHGAP15 ARHGAP25 ARL1 ASB2 ASGR1 ASGR2 ATIC ATP5F1A ATP5F1B ATP5MG ATP6V1A ATP6V1B2 AXL B3GALNT1 B3GALT2 B3GAT1 BACH2 BASP1 BBS12 BCL11B BCL2 BCL2L1 BCL6 BIRC3 BIRC5 BLK BRIP1 BST1 BST2 BTN2A2 BTN3A2 BTNL8 C1GALT1C1 C1QB C1QC C1orf162 C1orf54 C2CD4A C2CD4B C5AR2 C5orf15 CA2 CALD1 CAMTA1 CAPG CAPZA1 CARD8 CASP5 CBX6 CCDC88A CCL1 CCL13 CCL14 CCL18 CCL20 CCL21 CCL23 CCL26 CCL3L1 CCL3L3 CCL4 CCL5 CCNA1 CCNB1 CCR2 CCR7 CCR9 CCT6B CD101 CD109 CD14 CD151 CD180 CD19 CD1D CD2 CD200 CD207 CD209 CD22 CD27 CD300LB CD300LF CD302 CD33 CD36 CD37 CD38 CD3D CD3E CD3G CD4 CD40 CD47 CD48 CD52 CD53 CD59 CD6 CD68 CD69 CD7 CD70 CD72 CD79B CD83 CD84 CD86 CD8A CD96 CDA CDC25C CDC5L CDC7 CDH2 CDH3 CDHR1 CDK5 CDK5R1 CEACAM3 CEACAM8 CEBPA CENPF CETN3 CFHR3 CFL1 CFP CHRM3 CHST12 CHST15 CLEC10A CLEC17A CLEC1A CLEC4A CLEC4C CLEC5A CLEC7A CLEC9A CLIC2 CLIC3 CLTB CMA1 CNPY3 CNPY4 CNR1 CNR2 COL23A1 COL4A4 COL5A3 COX7A2L CPA3 CPM CR2 CREB1 CREB3L4 CREB5 CRTAM CRTC2 CRTC3 CRYBB1 CSE1L CSF1 CSF1R CSF2 CSF2RA CSF3R CSNK2A2 CSRP2 CSTA CSTB CTBS CTPS1 CTSD CTSG CTSS CTSZ CXCL1 CXCR1 CXCR2 CXCR4 CXCR6 CYBB CYP27A1 CYP27B1 CYRIA CYTH1 DAB1 DAB2 DACH1 DAPK1 DAPK2 DAXX DAZAP2 DBNL DCAF12 DDX17 DDX55 DEPDC5 DGKH DHFR DLC1 DLEU7 DLL4 DNAJC12 DOC2B DPP4 DPYD DRC2 DUSP14 DUSP2 DUSP6 DYNLL1 DYRK2 EGR3 EIF1 EIF3M EIF4A1 ELMOD3 EMP1 EMP3 ENC1 ENG ENTPD5 ERBB3 ESCO2 ETS1 EVI5 EXO1 EXOC6 F11R F12 FABP1 FABP5 FADD FASLG FBXO30 FCAR FCGR1A FCGR2A FCGR2B FCGR2C FCGR3A FCN1 FCRL1 FCRL2 FCRL3 FCRL5 FCRLA FERMT3 FES FFAR2 FGF18 FGF2 FN1 FOSB FOSL1 FOXP3 FPR1 FPR2 FRAT2 FRMD4A FST FSTL1 FTL FUCA1 FURIN FUT4 FUT5 FZD2 FZR1 GAB3 GABARAP GASK1B GATA2 GATA3 GATM GBP3 GEMIN6 GFPT2 GIPR GLS2 GMPR GNAI1 GNG7 GNLY GPR137B GPR18 GPR183 GPR25 GPR27 GPR65 GPRC5C GPSM3 GPT2 GPX1 GRB2 GREM2 GRIN1 GSTA4 GZMA GZMH GZMK HAL HAVCR1 HDAC9 HDC HDGFL2 HELLS HEY1 HIGD1A HIVEP2 HK3 HLA-DOB HLA-DQA1 HLA-DQA2 HLA-E HNMT HOXA1 HRH1 HS2ST1 HS3ST1 HSD11B1 HSPA4 HSPA6 HSPB6 HTR2B HUNK HVCN1 IARS1 ICAM2 ICAM3 IDH3A IFT80 IGF1 IGF2 IGFBP5 IGSF6 IKZF1 IL10RB IL12A IL17A IL17C IL17F IL17RA IL17RC IL17RE IL18BP IL21R IL23A IL26 IL2RB IL32 IL3RA IL4R IL5RA ILDR1 INKA2 INPP5F IRAG2 IRF1 ISM2 ITGA2B ITGA4 ITGA9 ITGAL ITGAM ITGB4 ITIH2 ITK IVNS1ABP KANK2 KDM4C KIF11 KIR2DL1 KIR2DL2 KIR2DL3 KIR2DS1 KIR2DS2 KIR2DS4 KIR2DS5 KIR3DL1 KIR3DL2 KIRREL3 KLHL21 KLHL7 KLRC1 KLRF1 KLRG1 KNTC1 KRT23 KRT80 KRT86 L1CAM LAIR2 LAMC1 LAMP2 LAMP3 LCK LCORL LDB3 LGALS1 LGMN LILRA5 LILRB5 LIPA LMNB1 LONRF3 LRP1 LRRC32 LRRC42 LST1 LTC4S MAGED1 MAK MAN1B1 MAPK7 MARCKSL1 MARCO MBP MC5R MDH1 METRNL METTL21A MFAP3L MGAM MICA MICAL3 MICB MINPP1 MLST8 MMD MMP12 MMP15 MMP25 MNDA MOCOS MPL MPZL1 MRC1 MS4A1 MS4A2 MS4A6A MSRB1 MYL6B NAA16 NCAM1 NCF1 NCR1 NCR2 NFATC2IP NIBAN3 NKG7 NME8 NOS2 NOTCH3 NPL NR4A3 NRP1 NRP2 NUCB2 NUF2 OFD1 OGT OSBPL1A P2RX5 P2RY10 P2RY14 PARVG PDCD1 PDCD1LG2 PDCD6 PDE4B PDE6C PDIA4 PDPN PELO PHLDA1 PHRF1 PIK3IP1 PILRA PKD2L2 PLA2G4A PLAU PLEK PNOC PNPLA6 PORCN PQBP1 PRC1 PRDX1 PROK2 PRSS23 PSAP PSAT1 PSMC4 PTGDR2 PTGER2 PTGES2 PTGIR PTGS2 PTRH2 RAB1A RAB27B RAB38 RAE1 RAET1E RALB RBMS3 RCSD1 RDX RETNLB RETREG1 RGS1 RGS16 RHOA RNASE2 RNASE3 RNF125 RNF141 RPL37A RPS24 RPS7 RPS9 RRAGD RRP12 RTKN2 RUBCN RYR1 S100A12 S100A4 S100A8 S100A9 SAMSN1 SAV1 SDCBP SEC14L1 SELE SELL SELP SERTAD2 SH2D6 SH3KBP1 SIGLEC10 SIGLEC5 SIGLEC7 SIGLEC8 SIGLEC9 SIRPA SIT1 SKAP1 SLA SLAMF9 SLC15A3 SLC18A2 SLC25A37 SLC35B3 SLC6A4 SLC7A7 SMCO4 SNURF SP100 SPCS3 SPIB SPP1 SRA1 ST3GAL6 ST8SIA4 STAB1 STAC STAP1 STEAP4 SYNM TACSTD2 TAGAP TBX21 TCL1A TEX264 THBD THUMPD2 TIGIT TIMM13 TLR8 TMBIM6 TMED2 TMPRSS3 TNFAIP2 TNFRSF10C TNFRSF17 TNFRSF1A TNFRSF6B TNFSF14 TNIP2 TOGARAM2 TRAF1 TRAF3IP2 TRAT1 TREM1 TREM2 TREML1 TREML4 TSLP TXNIP TYRO3 UBASH3A UBD UPK3A UPP1 VCAM1 VNN1 VNN2 WNT5B XPO6 YBX2 ZAP70 ZCCHC2 ZEB2
Column: Table_1.xlsx-S5-Table-S5_The_gene_sets_used_in_this_work_for_evaluating_immune_cell_infiltration
Caption: Cruz (UCSC) Xena browser (https://xenabrowser.net). All baseline information of HNSCC datasets is summarized in **Supplementary Table S1**  Click here for additional data file

Genes (692): A2M ABCA3 ABI3 ABI3BP ACAP1 ACKR1 ACSL5 ADA2 ADAM19 ADAM28 ADAMDEC1 ADAMTS2 ADGRG5 ADRA2A AIF1 AKNA AKR1C1 AKR1C2 AKR1C3 ALDH1A1 ALOX5 ALOX5AP ANKRD44 ANXA6 AOAH APBB1IP APLNR APOBEC3D APOBEC3G APOBEC3H APOBR APOC1 APOD APOE APOL3 APOL4 APOL6 AREG ARHGAP15 ARHGAP25 ARHGAP26 ARHGAP30 ARHGAP31 ARHGAP4 ARHGAP45 ARHGAP9 ARHGDIB ARHGEF6 ASPN ASPRV1 ATP2A3 ATP6V0E2 AXL BATF BATF2 BCL2 BCL2A1 BHLHE41 BIN2 BIRC3 BTK BTN3A1 C16orf54 C19orf38 C1QA C1QB C1QC C1orf162 C2 C3 C3AR1 C5AR1 CADPS2 CALHM6 CCDC80 CCL13 CCL18 CCL19 CCL2 CCL21 CCL22 CCL3 CCL4 CCL4L2 CCL5 CCL8 CCR1 CCR2 CCR4 CCR5 CCR7 CCR8 CD14 CD163 CD180 CD19 CD1C CD1E CD2 CD200 CD209 CD247 CD27 CD274 CD28 CD300A CD300C CD300LF CD37 CD3D CD3E CD3G CD4 CD40 CD48 CD5 CD52 CD53 CD6 CD69 CD7 CD70 CD72 CD74 CD79A CD79B CD84 CD86 CD8A CD8B CD8B2 CD96 CDA CELF2 CERKL CH25H CHI3L1 CHI3L2 CHIT1 CHRDL1 CIITA CLEC10A CLEC2D CLEC4A CLIC2 CMKLR1 CMPK2 CMTM7 COL15A1 COL3A1 COLEC12 COMP CORO1A CP CPA3 CPVL CRCT1 CRTAM CSF1 CSF1R CSF2RA CSF2RB CST1 CST7 CTLA4 CTSK CTSO CTSS CTSW CX3CL1 CXCL10 CXCL11 CXCL12 CXCL13 CXCL9 CXCR3 CXCR4 CXCR6 CYBB CYFIP2 CYP1B1 CYP27A1 CYP4X1 CYRIA CYTH4 CYTIP DAB2 DEPP1 DERL3 DMKN DOCK10 DOCK2 DOCK8 DOK1 DOK2 DOK3 DPT DRAM1 DSC1 DSG1 EBI3 ELN EMILIN1 EMILIN2 ENPP2 ENPP4 EOMES EPB41L2 EPSTI1 ERAP2 ETV7 EVI2A EVI2B EYA2 F13A1 FABP5 FAM107B FAM171A1 FAM25A FAM78A FAS FASLG FBLN1 FBLN2 FBLN5 FBN1 FBP1 FCER1G FCGR1A FCGR2A FCGR2B FCGR3A FCGRT FCMR FDCSP FERMT3 FGD2 FGD5 FGFBP1 FGL2 FGR FLI1 FMNL1 FMOD FN1 FNDC1 FOLR2 FOXP3 FPR1 FPR3 FRZB FXYD6 FYB1 FYN GAB3 GABRP GALM GAST GBP1 GBP2 GBP4 GBP5 GDPD2 GGTA1 GIMAP1 GIMAP2 GIMAP4 GIMAP6 GIMAP7 GIMAP8 GJB6 GMFG GMPR GNG2 GNGT2 GNLY GPR15 GPR171 GPR174 GPR183 GPR34 GPR65 GPRIN3 GPSM3 GRAP2 GUCY1B1 GYPC GZMA GZMB GZMH GZMK GZMM HAAO HAPLN3 HAVCR2 HCK HCLS1 HCST HK3 HLA-DMA HLA-DMB HLA-DOA HLA-DPA1 HLA-DPB1 HLA-DQA1 HLA-DQA2 HLA-DQB1 HLA-DQB2 HLA-DRA HLA-DRB1 HLA-DRB5 HNMT HSD11B1 HSH2D HVCN1 ICAM1 ICAM3 ICOS ID2 IDO1 IFI44L IFIT2 IFIT3 IFNG IGFBP5 IGFL1 IGLL5 IGSF6 IKZF1 IKZF3 IL10RA IL12RB1 IL16 IL18BP IL21R IL27RA IL2RA IL2RB IL2RG IL32 IL34 IL36G IL36RN IL3RA IL4I1 IL7R INPP5D IQGAP2 IRAG2 IRF1 IRF4 IRF8 ISLR ITGA4 ITGAL ITGAM ITGAX ITGB2 ITGB7 ITGBL1 ITK ITM2A IVL JAK2 JAK3 JAML JCHAIN JSRP1 KCNA3 KCNAB2 KCNJ5 KHDC1L KIT KLHDC7B KLHL6 KLK10 KLK11 KLK12 KLK13 KLK14 KLK5 KLK7 KLK8 KLRB1 KRT1 KRT14 KRT16 KRT17 KRT6B KRT6C KRTDAP LAG3 LAIR1 LAMP3 LAP3 LAPTM5 LAT2 LAX1 LCE3D LCE3E LCK LCP1 LCP2 LGALS2 LGALS9 LILRA4 LILRB1 LILRB2 LILRB4 LIMD2 LPXN LRRC15 LRRC25 LSP1 LST1 LTA LTB LTF LY86 LYZ LZTS1 MAP4K1 MB MDK MEF2C MEI1 MERTK MFAP4 MFNG MGAT3 MGAT4A MGP MILR1 MMP12 MMP7 MMP9 MNDA MPEG1 MRC1 MS4A1 MS4A4A MS4A6A MS4A7 MSR1 MXRA5 MYBPC1 MYO1F MZB1 N4BP2L1 NCF1 NCF4 NCKAP1L NFAM1 NFATC2 NFE2L3 NGFR NKG7 NLRC3 NR1H3 NRROS NTN1 NUP210 OLFM1 OLFML2B OLFML3 OMD OR2I1 OTULINL P2RY10 P2RY13 P2RY8 PADI2 PAPSS2 PAQR8 PARM1 PARVG PDCD1 PDCD1LG2 PDE4B PDGFRA PDGFRL PDLIM3 PECAM1 PI16 PI3 PIK3AP1 PIK3CG PIK3R5 PILRA PIM2 PKDCC PKIA PLA1A PLA2G2A PLA2G2D PLA2G7 PLAAT4 PLAC8 PLCB2 PLCL2 PLEK PLEKHO1 PLPP3 PLXNC1 PODN POSTN POU2AF1 PPP1R16B PRELP PREX1 PRF1 PRKAR2B PRKCB PRR9 PRRX1 PSMB9 PTGDS PTGIS PTHLH PTN PTPN22 PTPN7 PTPRC PTPRJ PYHIN1 RAB42 RAI2 RAMP3 RARRES1 RARRES2 RASAL3 RASSF2 RASSF4 RCSD1 RENBP RGS1 RGS16 RGS5 RHOH RIPOR2 RNASE1 RNASE2 RNASE6 RNF150 RSAD2 RUBCNL RUNX3 S100A12 S100A7 S100B S1PR4 SAMD9L SAMHD1 SAMSN1 SASH3 SBSN SCIMP SDR9C7 SDS SECTM1 SELE SELL SELP SELPLG SEPTIN1 SEPTIN6 SERPINA1 SERPINF1 SERPING1 SFRP2 SFRP4 SH2B3 SH2D1A SH3BP5 SHISA2 SIGLEC1 SIGLEC10 SIGLEC12 SIGLEC14 SIGLEC7 SIGLEC9 SIRPG SIT1 SKAP1 SLA SLA2 SLAMF1 SLAMF6 SLAMF7 SLAMF8 SLC12A7 SLC15A3 SLC40A1 SLC7A2 SLC7A7 SLCO2B1 SLFN11 SLURP1 SMOC2 SNX20 SP140 SPATA13 SPI1 SPIB SPINK6 SPN SPOCK2 SPRR1A SPRR1B SPRR2A SPRR2B SPRR2D SPRR2E SPRR2G SPRR4 SRGN ST6GAL1 ST8SIA4 STAB1 STAC3 STAT5A SULF1 SUSD3 SVIP SYNPO2 SYT11 TAGAP TASL TBC1D10C TBX21 TBXAS1 TCIM TCL1A TCN2 TENT5C TESPA1 TFEC TGFB3 THBS4 THEMIS THEMIS2 TIGIT TIPE2 TLR1 TLR4 TLR7 TLR8 TMC8 TMEM119 TMEM150B TMEM150C TMEM176A TMEM176B TMEM273 TMT1A TNFRSF14 TNFRSF17 TNFRSF1B TNFRSF4 TNFRSF9 TNFSF12 TNFSF13B TNFSF4 TNFSF8 TNS1 TNS3 TRAF1 TRANK1 TRAT1 TRIM22 TRPV2 TSPAN33 TXNIP TYROBP UBA7 UBASH3A UBD UCP2 VASH1 VAV1 VCAM1 VCAN VIM VSIG4 WAS WDFY4 WFDC12 WFDC2 WIPF1 ZAP70 ZBP1 ZNF683
Column: Table_1.xlsx-S7-Table-S7_The_differential_genes_between_TNF_cluster_A_and_B_p_0_001_logFC_1_or_-1
Caption: Cruz (UCSC) Xena browser (https://xenabrowser.net). All baseline information of HNSCC datasets is summarized in **Supplementary Table S1**  Click here for additional data file

Genes (176): ACAP1 ADGRG5 AKNA AKR1C3 ANKRD44 APOBEC3H AREG ARHGAP15 ARHGAP30 ARHGAP4 ARHGAP45 ARHGAP9 ARHGEF6 ATP2A3 BATF BCL2 CCL22 CCR2 CCR4 CCR7 CCR8 CD19 CD2 CD247 CD27 CD28 CD3D CD3E CD3G CD5 CD6 CD7 CD79A CD79B CD8B2 CD96 CELF2 CIITA CLEC10A CLEC2D CORO1A CPA3 CRTAM CSF2RB CST7 CTLA4 CTSW CXCL13 CXCR3 CXCR6 CYP27A1 DERL3 DOCK10 DOCK2 DOK3 EOMES FAM78A FCMR FDCSP FGD2 FGFBP1 FOXP3 FRZB GAST GIMAP1 GIMAP7 GJB6 GPR15 GPR171 GPR174 GPRIN3 GRAP2 GZMB GZMK GZMM ICAM3 ICOS IGLL5 IKZF1 IKZF3 IL10RA IL16 IL21R IL2RG IL34 INPP5D IRAG2 IRF4 ITGAL ITGB7 ITK JAK3 JAML JCHAIN KCNA3 KIT KLHL6 KLRB1 LAX1 LCK LGALS2 LILRA4 LIMD2 LTA LTB MAP4K1 MEI1 MGAT3 MS4A1 MZB1 NCF1 NLRC3 NTN1 P2RY10 P2RY8 PAQR8 PDCD1 PIK3CG PLA2G2D PLCB2 POU2AF1 PPP1R16B PRF1 PRKCB PTGDS PTPN22 PTPN7 PYHIN1 RAMP3 RASAL3 RASSF2 RCSD1 RGS5 RNF150 RUBCNL S1PR4 SASH3 SELP SELPLG SEPTIN1 SH2D1A SH3BP5 SIRPG SIT1 SLA2 SLAMF1 SLAMF6 SNX20 SP140 SPATA13 SPIB SPINK6 SPN SPOCK2 TBC1D10C TBX21 TCL1A TENT5C TESPA1 TIGIT TMC8 TMEM150C TNFRSF17 TNFRSF1B TNFRSF4 TNFSF8 TRAF1 TRAT1 UBASH3A VCAM1 VSIG4 WAS WDFY4 WIPF1 ZAP70 ZBP1
Column: Table_1.xlsx-S8-Table-S8_177_prognostic_TNF-related_genes_using_a_univariate_Cox_regression_model_p_0_05
Caption: Cruz (UCSC) Xena browser (https://xenabrowser.net). All baseline information of HNSCC datasets is summarized in **Supplementary Table S1**  Click here for additional data file

Paper: PMC8526904
